Paper: PMC7546331
Source: Rummagene, which extracts columns of genes from supplementary tables. Genes are given as human symbols even where the study used another organism, and not in the table's order.

Column: fphar-11-585930.nxml--Abbreviation
Caption: The human M1 aminopeptidase family, which includes IRAP, contains 12 members (**Table 1**)  M1 aminopeptidasesIRAPAPNAPALA4HTRHDEPSAAPBERAP1ERAP2RNPL1APQAPO
Genes (8): LVRN RNPEP ERAP2 ANPEP ERAP1 ENPEP AOPEP TRHDE
